Paper: PMC6035737
Source: Rummagene, which extracts columns of genes from supplementary tables. Genes are given as human symbols even where the study used another organism, and not in the table's order.

Column: main.nxml--Gene
Caption: or establishing or maintaining a euchromatic environment, and the presence of druggable protein domains (**Table 1**)  Candidate Epigenetic Regulators of DUX4-fl–ACF1WSTFTIP5NURF301BRD6PRMT4JMJD2AJMJD2BJMJD2CJMJD2DUTXJMJD3MLLMLL3MLL5CENP-35KMT2FKMT2GSAP155SNF2HSNF5 and BAF47KMT3EUBPTEF1UBPM
Genes (36): ASH1L BAP1 BAZ1A BAZ1B BAZ2A BPTF BRD2 BRD3 BRD4 BRDT BRPF1 BRPF3 CARM1 KDM4A KDM4B KDM4C KDM4D KDM6A KDM6B KMT2A KMT2C KMT2E MYSM1 NEK6 PHF2 PRMT1 SETD1A SETD1B SF3B1 SMARCA5 SMARCB1 SMYD3 UFL1 USP16 USP3 USP7

Column: main.nxml--Alias
Genes (23): BAZ1A BAZ1B BAZ2A BPTF BRDT CARM1 KDM4A KDM4B KDM4C KDM4D KDM6A KDM6B KMT2A KMT2C KMT2E PHF2 SETD1A SETD1B SF3B1 SMARCA5 SMYD3 USP16 USP7
